Gene lists read by software from the paper's tables and supplementary files (Rummagene). Names were converted to human gene symbols, whatever the organism studied; row order is not kept.

Genes (145): AASS, ABAT, ABCC2, ABHD5, ACAD8, ACAD9, ACADSB, ACAT1, AHCY, AK2, AKT2, ALAD, ALDH4A1, ALDH6A1, ALDOA, AMN, AMPD1, AP2S1, APOA5, APOC2, ARSB, ATAD1, ATP5F1B, AUH, B3GALNT2, B4GAT1, BCKDK, BPGM, C2orf69, CAD, CBLIF, CD320, CRAT, CRPPA, CTH, CTPS1, CTSA, CTSC, CUBN, CYP11B1, CYP17A1, D2HGDH, DHCR24, DHFR, DNA2, DNAJC12, DNAJC19, DPYD, DPYS, ENO3, FARSB, FKRP, FTCD, FUCA1, GALK1, GLUL, GLYCTK, GNMT, GOT2, GPIHBP1, GSS, GYS2, HLCS, HMGCL, HMGCS2, HPD, HSD17B10, HSD3B2, IARS1, JAGN1, LARGE1, LARS1, LBR, LCAT, LDHA, LDHB, LIPC, LMF1, LPIN1, MANBA, MAT1A, MC2R, MCCC1, MCCC2, MLYCD, MRAP, MRPL44, MTHFD1, MTHFS, NAGA, NAXE, NFE2L2, NUP107, OAT, OXCT1, PCBD1, PDXK, PFKM, PIGA, PIGM, PIGO, PIGT, PIK3CG, POGLUT1, POLG2, POMGNT2, POMK, POMT1, POMT2, PRODH, QDPR, RBM28, RNASEH1, RXYLT1, SARS1, SEC23B, SI, SLC18A2, SLC1A1, SLC25A12, SLC25A32, SLC25A36, SLC25A4, SLC27A5, SLC31A1, SLC36A2, SLC39A4, SLC39A7, SLC40A1, SLC51A, SLC5A1, SLC5A6, SLC6A19, SLC6A20, SLC6A6, STAR, SUGCT, TCN2, TDO2, TF, TMLHE, TOP3A, UGT1A1, UMPS, UQCRC1
Column: 13023_2026_4486_MOESM1_ESM.xlsx-Supplementary_Table_2-Unnamed_1

Genes (635): AARS1, AARS2, ABCA1, ABCA12, ABCB11, ABCB4, ABCC6, ABCC8, ABCD1, ABCD4, ABCG5, ABCG8, ACADM, ACADS, ACADVL, ADA, ADA2, ADAR, AFG3L2, AGA, AGL, AGPAT2, AGXT, AIFM1, AKR1D1, ALAS2, ALDH18A1, ALDH5A1, ALDH7A1, ALDOB, ALG1, ALG11, ALG12, ALG13, ALG14, ALG2, ALG3, ALG5, ALG6, ALG8, ALG9, ALOX12B, ALOXE3, ALPL, AMACR, AMT, ANGPTL3, AP1B1, AP1S1, AP3B1, AP3D1, AP4B1, AP4E1, AP4M1, AP4S1, AP5Z1, APOB, APOE, APPL1, APRT, AR, ARG1, ARSA, ASAH1, ASL, ASNS, ASPA, ASS1, ATP13A2, ATP5MK, ATP5PO, ATP6V0A2, ATP7A, ATP7B, ATP8B1, B3GLCT, B4GALT1, BAAT, BCKDHA, BCKDHB, BCS1L, BLK, BLOC1S3, BLOC1S6, BSCL2, BTD, CA5A, CBS, CERS3, CETP, CHAT, CHCHD10, CHKB, CHRNE, CHST14, CHST3, CLCN2, CLN3, CLN5, CLN6, CLN8, CLPB, CLPP, COA6, COASY, COG1, COG2, COG4, COG5, COG6, COG7, COG8, COQ2, COQ4, COQ5, COQ6, COQ7, COQ8A, COQ8B, COQ9, COX10, COX15, COX4I1, COX7B, COX8A, COXFA4, CP, CPOX, CPS1, CPT1A, CPT1C, CPT2, CTNS, CTSD, CTSF, CTSK, CYP21A2, CYP27A1, CYP4F22, CYP7B1, DARS2, DBH, DBT, DDC, DDHD1, DDOST, DGKE, DGUOK, DHCR7, DHDDS, DKC1, DLAT, DLD, DNAJC21, DNAJC5, DNAJC6, DNM1L, DNM2, DOLK, DPAGT1, DPM1, DPM2, DPM3, DSE, DTNBP1, DYNC1H1, EARS2, EBP, ECHS1, EFL1, ELOVL5, ELP1, EMC1, ENPP1, ENTPD1, EPG5, EPM2A, ERAL1, ETFA, ETFB, ETFDH, ETHE1, EXT1, EXT2, FA2H, FAH, FARS2, FASTKD2, FBP1, FBXL4, FDFT1, FECH, FH, FIG4, FKTN, FMO3, FOLR1, FOXRED1, FTL, FXN, G6PC1, G6PC3, GAA, GALC, GALE, GALNS, GALNT3, GALT, GAMT, GANAB, GARS1, GATA1, GATM, GBA1, GBE1, GCDH, GCH1, GCK, GCSH, GDAP1, GFM1, GFM2, GFPT1, GGPS1, GGT1, GK, GLA, GLB1, GLDC, GLRA1, GLRB, GLUD1, GM2A, GMPPA, GMPPB, GNE, GNPTAB, GNPTG, GNS, GPHN, GRHPR, GRIA2, GRIN1, GRIN2A, GRIN2B, GRIN2D, GRN, GTPBP3, GUSB, HAAO, HADH, HADHA, HADHB, HAMP, HARS2, HCCS, HCFC1, HEXA, HEXB, HFE, HGD, HGSNAT, HIBCH, HJV, HK1, HMBS, HNF1A, HNF1B, HNF4A, HOGA1, HPRT1, HPS1, HPS3, HPS4, HPS5, HPS6, HS6ST1, HSD17B4, HSD3B7, HSPD1, HTRA2, IARS2, IDH3B, IDS, IDUA, IFIH1, IL1RAPL1, IMPDH1, INPP5E, INPPL1, INS, INSR, ISCA1, ISCA2, ITPR1, IVD, KCNJ11, KCTD7, KIF1A, KIF5A, KLF11, KYNU, L2HGDH, LAMP2, LARS2, LDLR, LDLRAP1, LFNG, LIAS, LIPA, LIPT1, LMBRD1, LONP1, LPIN2, LPL, LRPPRC, LRRK2, LYST, MAGT1, MAN1B1, MAN2B1, MARS1, MAT2A, MBTPS1, MCEE, MCOLN1, MECR, MFF, MFN2, MFSD8, MGAT2, MMAA, MMAB, MMACHC, MMADHC, MMUT, MOCS1, MOCS2, MOCS3, MOGS, MPC1, MPDU1, MPI, MPV17, MRPL3, MRPS34, MT-ATP6, MT-CO1, MT-CO2, MT-CO3, MT-CYB, MT-ND1, MT-ND2, MT-ND3, MT-ND4, MT-ND4L, MT-ND5, MT-ND6, MTFMT, MTHFR, MTM1, MTMR2, MTO1, MTR, MTRFR, MTRR, MTTP, MVK, NADSYN1, NAGLU, NAGS, NARS1, NARS2, NDUFA1, NDUFA10, NDUFA12, NDUFA2, NDUFA9, NDUFAF2, NDUFAF5, NDUFAF6, NDUFB11, NDUFS1, NDUFS2, NDUFS3, NDUFS4, NDUFS7, NDUFS8, NDUFV1, NEUROD1, NGLY1, NHLRC1, NHP2, NMNAT1, NOP10, NPC1, NPC2, NR1H4, NSDHL, OCRL, ODC1, OPA3, OTC, PAH, PANK2, PARN, PAX4, PC, PCCA, PCCB, PCSK9, PDHA1, PDHB, PDHX, PDK3, PDP1, PDSS1, PDSS2, PDX1, PEPD, PET100, PEX1, PEX10, PEX11B, PEX12, PEX13, PEX14, PEX16, PEX19, PEX2, PEX26, PEX3, PEX5, PEX6, PEX7, PGM1, PGM3, PHGDH, PHKA1, PHKA2, PHKB, PHKG2, PHYH, PI4KA, PIGN, PIK3CA, PIK3CD, PIK3R1, PIK3R2, PINK1, PLA2G6, PLPBP, PMM2, PNKD, PNPLA1, PNPLA6, PNPO, POLG, POLR1B, POLR1C, POLR1D, POLR3A, POLR3B, POMGNT1, POR, PPOX, PPT1, PRKN, PRORP, PRPS1, PRRT2, PSAT1, PSPH, PTEN, PTS, PYGL, PYGM, RAB18, RAB3GAP1, RAB3GAP2, RAB7A, RFT1, RFX6, RMND1, RNASEH2A, RNASEH2B, RNASEH2C, RPL11, RPL15, RPL18, RPL26, RPL27, RPL35, RPL35A, RPL5, RPS10, RPS15A, RPS17, RPS19, RPS24, RPS26, RPS27, RPS28, RPS29, RPS7, RRM2B, SACS, SAMHD1, SAR1B, SBDS, SBF2, SC5D, SCARB2, SCO2, SDHA, SDHAF2, SDHB, SDHC, SDHD, SDR9C7, SERAC1, SGPL1, SGSH, SLC16A1, SLC17A5, SLC19A1, SLC19A2, SLC19A3, SLC22A5, SLC25A1, SLC25A13, SLC25A15, SLC25A19, SLC25A20, SLC25A24, SLC26A2, SLC27A4, SLC2A1, SLC2A10, SLC2A2, SLC30A10, SLC33A1, SLC35A1, SLC35A2, SLC35C1, SLC37A4, SLC39A14, SLC39A8, SLC3A1, SLC46A1, SLC52A1, SLC52A2, SLC52A3, SLC5A7, SLC6A1, SLC6A3, SLC6A5, SLC6A8, SLC7A14, SLC7A7, SLC7A9, SLCO1B1, SLCO1B3, SMPD1, SMS, SNAP25, SPART, SPG11, SPG7, SPR, SPTLC1, SRD5A3, SSR4, ST3GAL5, STT3A, STT3B, STX11, STX1B, STXBP1, STXBP2, SUCLA2, SUCLG1, SULT2B1, SUMF1, SUOX, SURF1, SYNJ1, SYT2, TACO1, TAFAZZIN, TANGO2, TAT, TBC1D24, TBK1, TCOF1, TECPR2, TFR2, TH, THAP11, TIMM8A, TK2, TMEM165, TOR1A, TPK1, TPP1, TRAPPC2, TREX1, TRMU, TRNT1, TSEN54, TSR2, TTC19, TTPA, TUSC3, TWNK, TYMP, TYR, UCP2, UNC13D, UQCRC2, UQCRQ, UROD, UROS, VAPB, VLDLR, VPS13A, VPS13B, VPS13C, VPS13D, VPS16, WARS2, WDR45, YARS1, ZFYVE26, ZNF143
Column: 13023_2026_4486_MOESM1_ESM.xlsx-Supplementary_Table_3-Unnamed_1

Genes (1238): ABCA3, ABCA4, ABCC9, ACD, ACTA2, ACTB, ACTC1, ACTG1, ACTG2, ACTN2, ACVR1, ACVRL1, ADAMTS10, ADAMTS17, ADAMTSL2, ADAMTSL4, ADCY5, ADGRA3, ADGRV1, ADNP, AGBL5, AGRN, AHDC1, AHI1, AIP, AIPL1, AKT1, AKT3, ALK, ALMS1, ALPK1, ALPK3, ALS2, ALX4, AMER1, ANAPC1, ANG, ANKH, ANKRD1, ANKRD11, ANKRD17, ANKRD26, ANKS6, ANO10, ANO3, ANO5, ANOS1, ANTXR2, ANXA11, AOPEP, APC, APP, APTX, AQP2, AQP4, ARHGAP11B, ARID1A, ARID1B, ARID2, ARL13B, ARL2BP, ARSL, ASPM, ASXL1, ASXL2, ASXL3, ATF6, ATL1, ATM, ATN1, ATP1A2, ATP1A3, ATP2B4, ATP6V0A4, ATP6V1B1, ATRX, ATXN1, ATXN10, ATXN2, ATXN3, ATXN7, ATXN8, AVP, AVPR2, AXL, B9D1, B9D2, BAG3, BAP1, BBIP1, BBS1, BBS10, BBS12, BBS2, BBS4, BBS5, BBS7, BBS9, BCL11A, BEAN1, BEST1, BGN, BICRA, BLM, BLOC1S5, BMPR1A, BMPR1B, BMPR2, BRAF, BRCA1, BRCA2, BRD4, BRIP1, BSND, BTK, C19orf12, C1R, C1S, C2CD3, C3, C9orf72, CA4, CABP4, CACNA1A, CACNA1C, CACNA1F, CACNA1S, CACNA2D1, CACNB2, CALM1, CALM2, CALM3, CALR3, CAPN3, CASK, CASP10, CASP14, CASQ2, CASR, CATSPER2, CAV1, CAV3, CC2D2A, CCDC141, CCDC22, CCDC39, CCDC40, CCDC50, CCDC8, CCM2, CCN6, CCND2, CCNO, CD151, CD40LG, CD46, CDAN1, CDC73, CDH1, CDH23, CDIN1, CDK13, CDKL5, CDKN1B, CDKN1C, CDKN2A, CDON, CDR2, CEBPA, CEL, CENPF, CEP104, CEP120, CEP164, CEP290, CEP41, CEP83, CERKL, CFAP221, CFAP298, CFAP300, CFAP410, CFAP418, CFAP54, CFAP57, CFAP74, CFB, CFH, CFHR1, CFHR3, CFHR4, CFHR5, CFI, CFTR, CHD2, CHD4, CHD7, CHD8, CHEK2, CHM, CHMP2B, CHN1, CHRNA1, CHRNA2, CHRNA4, CHRNA7, CHRNB1, CHRNB2, CHRND, CIB2, CLCF1, CLCN1, CLCN4, CLCN5, CLCN7, CLCNKB, CLDN14, CLDN2, CLIC2, CLRN1, CLTCL1, CLXN, CNBP, CNGA1, CNGA3, CNGB1, CNGB3, CNOT1, COCH, COL10A1, COL11A1, COL11A2, COL13A1, COL17A1, COL1A1, COL1A2, COL2A1, COL3A1, COL4A1, COL4A3, COL4A4, COL4A5, COL5A1, COL5A2, COL6A1, COL6A2, COL6A3, COL7A1, COL9A1, COL9A2, COL9A3, COLQ, COMP, CPA1, CPLANE1, CPT1B, CRB1, CREBBP, CRH, CRLF1, CRX, CSF1R, CSNK2A1, CSNK2B, CSPP1, CSRP3, CSTB, CTC1, CTCF, CTDP1, CTDSP2, CTNNA1, CTNNB1, CTR9, CTRC, CUL3, CUL7, CYBA, CYBB, CYBC1, CYLD, CYP1B1, CYP4V2, DAB1, DAG1, DAO, DAP3, DCAF17, DCC, DCDC2, DCN, DCT, DCTN1, DCX, DDB2, DDX11, DDX3X, DDX3Y, DDX41, DEPDC5, DES, DHH, DHX37, DHX38, DIAPH1, DICER1, DISP1, DLG4, DLL1, DLL3, DMD, DMPK, DMRT1, DNAAF1, DNAAF11, DNAAF19, DNAAF2, DNAAF3, DNAAF4, DNAAF5, DNAAF6, DNAH1, DNAH10, DNAH11, DNAH5, DNAH7, DNAH9, DNAI1, DNAI2, DNAJB11, DNAJB13, DNAJB2, DNAJC30, DNAL1, DNMT1, DNMT3A, DNMT3B, DOK7, DPF2, DRC1, DRC2, DRC4, DSC2, DSG2, DSP, DSPP, DST, DTHD1, DUSP6, DVL1, DVL3, DYNC2H1, DYNC2LI1, DYRK1A, DYSF, EBF3, ECM1, EDA, EDAR, EDARADD, EED, EEF2K, EFEMP2, EFTUD2, EGR2, EHMT1, EIF2AK2, EIF2AK3, EIF2B1, EIF2B2, EIF2B3, EIF2B4, EIF2B5, EIF4A2, ELANE, ELN, EMC10, EMD, ENG, ENTREP1, EP300, EPB42, EPCAM, EPHB4, EPOR, ERBB4, ERCC1, ERCC2, ERCC3, ERCC4, ERCC5, ERCC6, ERCC8, ERLIN2, ESCO2, ESPN, ESRRB, ETV6, EVC, EVC2, EXOC6B, EXOSC3, EXPH5, EYA1, EYA4, EYS, EZH2, F2, F5, F8, F9, FAAP100, FAM111A, FAM111B, FAM161A, FAN1, FANCA, FANCB, FANCC, FANCD2, FANCE, FANCF, FANCG, FANCI, FANCL, FANCM, FAS, FASLG, FBLN5, FBN1, FBN2, FBXO7, FBXW7, FERMT1, FEZF1, FGD4, FGF12, FGF14, FGF17, FGF23, FGF3, FGF8, FGFR1, FGFR2, FGFR3, FHL1, FKBP14, FLCN, FLNA, FLNB, FLRT3, FLT4, FMR1, FN1, FOXC2, FOXE3, FOXG1, FOXI1, FOXJ1, FOXL2, FOXP1, FOXP2, FOXP3, FREM1, FRMD7, FSCN2, FUS, GAN, GAS2L2, GATA6, GDF6, GFAP, GJA5, GJA8, GJB1, GJB2, GJB3, GJB6, GJC2, GLI1, GLI2, GLI3, GLIS2, GLIS3, GNA11, GNAI1, GNAL, GNAO1, GNAS, GNAT2, GNB1, GNB4, GNB5, GNRH1, GNRHR, GPC3, GPD1L, GPR101, GPR143, GPRC5B, GPSM2, GRHL2, GRXCR1, GSDME, GTF2I, GTF2IRD1, GUCA1B, GUCY2D, H1-4, H3-3A, H3-3B, HBA1, HBA2, HBB, HBZ, HCN4, HDAC8, HEATR3, HEPACAM, HES7, HGF, HLA-DQA1, HLA-DQB1, HMGA2, HNRNPA1, HNRNPA2B1, HNRNPH2, HNRNPK, HNRNPU, HOXA1, HOXA13, HPCA, HPDL, HPSE2, HRAS, HSPB1, HSPB8, HTRA1, HTT, HYAL2, HYCC1, HYDIN, IFT122, IFT140, IFT172, IFT27, IFT38, IFT43, IFT52, IFT74, IGF1, IGF2, IGHMBP2, IKBKG, IL17RD, IL2RG, IMPG2, INVS, IPO8, IQCB1, IRF2BPL, IRF6, ITGA6, ITGB4, JAG1, JAM2, JPH2, JPH3, JUP, KANSL1, KAT6B, KATNIP, KCNA1, KCNC1, KCNC3, KCND2, KCND3, KCNE1, KCNE2, KCNE3, KCNE5, KCNH2, KCNJ1, KCNJ13, KCNJ2, KCNJ5, KCNJ8, KCNK3, KCNK9, KCNQ1, KCNQ2, KCNQ3, KCNQ4, KCNT1, KDM3B, KDM6A, KDR, KGD4, KHDC3L, KIAA0586, KIAA1549, KIF12, KIF1B, KIF21A, KIF7, KISS1, KISS1R, KIZ, KL, KLF10, KLF13, KLHL24, KLHL3, KLHL7, KMT2A, KMT2B, KMT2D, KMT2E, KPTN, KRAS, KRIT1, KRT14, KRT16, KRT17, KRT5, KRT6A, KRT6B, KRT6C, L1CAM, LAMA2, LAMA3, LAMB2, LAMB3, LAMC2, LCA5, LDB3, LGI1, LHFPL5, LHX1, LIMK1, LIPN, LITAF, LMNA, LMNB1, LMOD1, LMX1B, LOX, LOXHD1, LRAT, LRIF1, LRIG2, LRMDA, LRP2, LRP4, LRRC56, LRSAM1, LRTOMT, LSR, LTBP2, LTBP3, LTBP4, LZTFL1, LZTR1, MAD2L2, MAF, MAFB, MAGED2, MAGEL2, MAK, MAP2K1, MAP2K2, MAP3K1, MAPT, MARVELD2, MATN3, MATR3, MAX, MBD5, MCIDAS, MECP2, MED12, MED13L, MEF2C, MEFV, MEN1, MERTK, MESP2, MFAP5, MICAL1, MID1, MKKS, MKS1, MLC1, MLH1, MMP2, MN1, MNX1, MOBP, MOSMO, MPZ, MRAS, MRPL39, MRPL49, MSH2, MSH6, MSX2, MTCH1, MTOR, MUC1, MUSK, MUTYH, MYBPC3, MYCN, MYH11, MYH14, MYH2, MYH6, MYH7, MYH9, MYL2, MYL3, MYL9, MYLK, MYLK2, MYO15A, MYO1A, MYO3A, MYO5B, MYO6, MYO7A, MYO9A, MYOM1, MYORG, MYOZ2, MYPN, MYRF, NAA60, NAF1, NBN, NCF1, NCF2, NCF4, NDP, NDRG1, NEFL, NEK1, NEK10, NEK2, NEK8, NEXN, NF1, NF2, NFIA, NFIX, NGF, NIPA1, NIPAL4, NIPBL, NKX2-1, NKX2-2, NKX6-2, NLRP2, NLRP5, NLRP7, NME5, NME8, NOP56, NOTCH1, NOTCH2, NOTCH3, NPHP1, NPHP3, NPHP4, NPRL2, NPRL3, NR0B1, NR2E3, NR2F1, NR5A1, NRAS, NRL, NSD1, NSMF, NTHL1, NTN1, NTRK1, NYNRIN, NYX, OBSCN, OBSL1, OCA2, ODAD1, ODAD2, ODAD3, ODAD4, OFD1, OGFRL1, OPTN, OTOA, OTOF, OTUD7A, OTX2, P2RX2, PABPN1, PACS1, PADI6, PAFAH1B1, PALB2, PARK7, PAX2, PAX3, PAX6, PCARE, PCDH15, PCNT, PDCD10, PDCL3, PDE6A, PDE6B, PDE6C, PDE6D, PDE6G, PDE6H, PDGFB, PDGFRB, PDLIM3, PDZD9, PFN1, PHEX, PHOX2A, PHOX2B, PJVK, PKD1, PKD2, PKHD1, PKP2, PLAG1, PLAGL1, PLEC, PLN, PLOD1, PLP1, PMP2, PMP22, PMS2, PNKP, POC1B, POGZ, POLH, POLR3E, PORCN, POT1, POU3F4, POU4F3, PPP1R12A, PPP2R1A, PPP2R2B, PPP2R5D, PRCD, PRDM12, PREPL, PRF1, PRICKLE1, PRKACA, PRKACB, PRKAR1A, PRKCG, PRKG1, PRKRA, PRNP, PROK2, PROKR2, PROM1, PROP1, PRPF3, PRPF31, PRPF6, PRPF8, PRPH2, PRSS1, PRX, PSEN1, PSEN2, PTCH1, PTF1A, PTH1R, PTPN11, PTPRQ, PURA, RAB32, RAB39B, RAD21, RAD51, RAD51C, RAF1, RAI1, RANGRF, RAPSN, RASA1, RASA2, RB1, RBM20, RBM8A, RBP3, RD3, RDH12, RDX, RECQL4, REEP1, REEP2, RELN, REN, RERE, REST, RET, RETREG1, RFC1, RFWD3, RGR, RHO, RIPPLY2, RIT1, RLBP1, ROM1, ROR2, RP1, RP2, RP9, RPA1, RPE65, RPGR, RPGRIP1, RPGRIP1L, RPL31, RPS6KA3, RRAS2, RS1, RSPH1, RSPH3, RSPH4A, RSPH9, RTEL1, RTN2, RUNX1, RUNX2, RYR1, RYR2, SAG, SALL1, SALL4, SAMD9, SAMD9L, SATB2, SCAPER, SCFD1, SCLT1, SCN10A, SCN11A, SCN1A, SCN1B, SCN2B, SCN3A, SCN3B, SCN4A, SCN5A, SCN8A, SCN9A, SDCCAG8, SDR42E2, SEMA3A, SEMA3E, SEMA4A, SERPINA1, SERPINE1, SETBP1, SETD1B, SETD2, SETX, SFTPA1, SFTPA2, SFTPC, SGCA, SGCD, SGCE, SGCG, SH2D1A, SH3BP2, SH3TC2, SHANK3, SHH, SHOX, SIL1, SIX1, SIX3, SKI, SKIC2, SKIC3, SLC12A1, SLC12A3, SLC12A5, SLC12A6, SLC16A2, SLC17A8, SLC20A2, SLC24A5, SLC26A4, SLC26A5, SLC45A2, SLC4A1, SLC9A6, SLMAP, SLX4, SMAD2, SMAD3, SMAD4, SMAD9, SMARCA2, SMARCA4, SMARCAL1, SMARCB1, SMARCC2, SMARCD1, SMARCE1, SMC1A, SMC3, SMCHD1, SMN1, SMN2, SMO, SMPX, SNCA, SNRNP200, SOD1, SON, SOST, SOX10, SOX11, SOX2, SOX3, SOX4, SOX8, SOX9, SP110, SPAG1, SPAST, SPATA7, SPEF2, SPINK1, SPP2, SPRED1, SPRY4, SPTBN2, SPTBN4, SQSTM1, SRA1, SRCAP, SRP54, SRY, STAC3, STAG2, STAMBP, STAT3, STIL, STK11, STK36, STRC, STX16, SUFU, SUN1, SUN2, SYNE1, SYNE2, SYNE4, SYNGAP1, TAC3, TACR3, TAF1, TAF15, TAF8, TARDBP, TBC1D20, TBCK, TBP, TBX1, TBX4, TBX5, TBX6, TCAP, TCF4, TCIRG1, TCTN1, TCTN2, TCTN3, TDP1, TECRL, TECTA, TEK, TERT, TET2, TET3, TFAP2A, TFAP2B, TGFB1, TGFB2, TGFB3, TGFBR1, TGFBR2, TGIF1, TGM1, THAP1, THBD, THOC6, TINF2, TJP2, TMC1, TMEM107, TMEM127, TMEM138, TMEM216, TMEM231, TMEM237, TMEM43, TMEM67, TMIE, TMPO, TMPRSS3, TNFAIP3, TNFRSF1A, TNNC1, TNNI3, TNNT2, TNXB, TOPORS, TP53, TP63, TP73, TPM1, TPRN, TRDN, TREM2, TRIM28, TRIM32, TRIM63, TRIO, TRIOBP, TRPM1, TRPM3, TRPM4, TRPS1, TRPV4, TRPV6, TSC1, TSC2, TTBK2, TTC12, TTC21B, TTC8, TTN, TTR, TUBA1A, TUBA4A, TUBB, TUBB2A, TUBB2B, TUBB3, TUBB4A, TUBB4B, TUBG1, TULP1, TWIST1, TXNL4A, TYROBP, TYRP1, UBA1, UBE2T, UBE3A, UBE3B, UBQLN2, UBR1, UMOD, UNC13A, UNC80, USB1, USH1C, USH1G, USH2A, USP53, USP7, USP8, USP9Y, VCL, VCP, VHL, VPS35, VTN, VWA3A, VWF, WAC, WAS, WASHC5, WDPCP, WDR11, WDR19, WDR26, WDR35, WDR45B, WDR62, WDR72, WFS1, WHRN, WNK1, WNK4, WNT10A, WNT5A, WRAP53, WRN, WT1, XIAP, XK, XPA, XPC, XPR1, XRCC2, YIF1B, YY1, ZAP70, ZBTB20, ZCCHC8, ZEB2, ZFHX2, ZFHX3, ZFP57, ZIC2, ZMYND10, ZNF408, ZNF423, ZNF462, ZNF513
Column: 13023_2026_4486_MOESM1_ESM.xlsx-Supplementary_Table_4-Unnamed_1

Paper: PMC13637345 (part 2 of 2)
